Paper: PMC9873190 (part 1 of 6)
Source: Rummagene, which extracts columns of genes from supplementary tables. Genes are given as human symbols even where the study used another organism, and not in the table's order.

Column: pbio.3001688.s016.xlsx-12_and_24_h_RCs-fNP
Caption: explain the temporal expression of each transcript (S3C–S3E and S4 Figs and S4 and **S5**)  12 and 24 h RCs in NP and SZ DLPFC.Results of the eigenvalue/pencil analysis. (Tab 1) 12 h RCs (11 ≤ Period < 13). (Tab 2) 24 h RCs (20 ≤ Period < 26). (Tab 3) Genes with both 12 and 24 h RCs. DLPFC, dorsolateral prefrontal cortex; NP, nonpsychiatric; RC, rhythmic component; SZ, schizophrenia.(XLSX)  Click here for additional data file
Genes (1943): TGFB3, HYDIN, RIMS3, RALA, SPIN4, ANKRD54, CHCHD10, B3GALT6, FES, INF2, PCDHGC5, RNF187, CPEB2, SLC48A1, ZNF654, ST3GAL3, LYPD5, SNX29, NTNG1, TENM2, PHB2, HAUS6, SNX3, WDR45, MXD4, WTAP, MPV17L2, DPY30, RPS6KA1, TMEM187, PCDHB3, COL5A3, SOX8, CAMKK2, CEP170, TMEM107, LMTK3, RFK, PRTG, SP110, RNFT2, STK26, ADARB2, AGPAT2, MDK, SUCO, FHL2, PLEKHF2, GALNT13, BOD1, SPIRE2, FGF1, SLC27A4, SOCS4, IFRD2, PPDPF, DNASE1L1, DMAC2L, RLBP1, PTGES2, RAB5B, SLC25A30, NFASC, ATP5PF, DSCC1, ZNF689, GTF3C1, ZNF266, TOX4, TMEM132C, EMX2, RFX3, TRA2A, RGP1, SLX4, TMEM63B, H2BC5, COL9A1, ETV5, FBLN2, FKBP14, FAXDC2, MYH14, ARMC7, TMED7, NAXD, CSDC2, ZNF260, STON1, ECE2, GLE1, IPO9, KDM3B, HPS6, SHARPIN, MRPL3, OSBP, PHF13, CATSPERT, ZNF687, ID3, LGALS3BP, ARRB2, ACTR1A, CTSH, CELF1, GBA2, IKZF4, YBX3, GLRA2, SMYD5, NUCB1, MRPL27, TSC22D4, SHQ1, RBP4, LRFN4, CRISPLD1, IGSF11, PALM, PFDN1, GPR162, HS6ST1, USP22, SCYL3, GET1, RFT1, PDPN, HACD2, RDH13, CHST3, C14orf119, CYSLTR1, KCNK2, TLCD4, EIF4ENIF1, LYNX1, DBX2, FRS2, PLEKHG4, CACNA1D, DET1, VPS16, ABHD17A, FASTK, DNAAF5, PCSK2, AUTS2, OPN3, CWF19L1, ZMYM3, RTN2, STK11, GON7, PASK, UNC5C, PSEN2, CASP8, PARVA, CTU1, WDR41, KCTD10, TRIB2, WDR86, SRP68, DDX51, BAX, OCA2, ASB2, OXNAD1, PELI3, DNM1, TMEM151A, HSPA12B, SRD5A3, BTRC, RPL10, GRIN2C, PALS1, WDR59, ARNT, TRAF1, MOB3B, ZNF571, CCDC39, COPE, SYNGR1, CCAR2, PLCL1, PCSK7, NUDCD3, PCYT1B, HGS, COPS7A, MEMO1, TRAP1, CMTM3, PSMD3, TGFBR3, ACTG1, GAPDH, PKN1, SERPINA3, C18orf21, TMTC1, TBPL1, SPOUT1, PC, SPX, PSPH, NAT10, OTOF, SUSD1, H2BC15, CPNE8, NEO1, KLHL18, OGDHL, GALNT10, AMPD3, NCAM1, CXorf38, PTP4A1, FKBP8, TMEM11, TMPRSS5, ELK4, PNP, PTK2B, MGAT3, UBOX5, SNX18, EPS8L2, VSIR, MGST1, KREMEN1, KDELR1, DPP7, AKT1S1, RBBP5, FKRP, POU2F1, CNPY2, ARMC2, TUBA1C, CDC73, MT1X, CD2AP, SLC25A38, CD163L1, LIN37, LRRC10B, FTH1, SMARCC2, EHD3, CGN, PEG10, NHLRC2, PLEKHG3, PI4KB, CTXN2, MRPL20, ANKRD55, RASGEF1B, ZNF707, MAIP1, CARMIL2, DTX3, FANCA, IFFO1, GRM5, MDGA1, IQCJ, USP44, GNG11, ZNF74, ARSG, HOMER1, PPP4R4, EIF2A, TXN2, ESYT2, ADGRG6, GDPGP1, FNBP1, NELFB, SNPH, CYB561, GNA11, MEGF9, RHEBL1, CUEDC1, USP30, PEMT, CELF5, DHPS, SDHAF3, EDIL3, PNPLA2, ADCY9, ZNRF2, MRNIP, INSYN2A, ARAP1, JAG1, SEC24C, DEGS2, NIPAL2, RSPRY1, FAR2, SAMHD1, PRPF19, TMED10, ZFP28, UBAP2L, SEL1L, STARD10, KLHL13, TCN2, PDE10A, ABITRAM, TTLL7, NKTR, AGTRAP, ZNF519, VASN, PCDH1, PROM1, ZNF449, PHF10, SLC40A1, FHOD1, GAS7, APLP2, SNRPA, HDHD5, RPP38, KIRREL1, ARB2A, ACAA2, SQSTM1, PTP4A3, DIMT1, HELQ, DPP4, CADM2, TAGAP, ANKH, ANKDD1A, PDE4D, CAPN5, IVD, P4HA2, SLC25A25, NOC3L, CACFD1, MT2A, HSD17B14, MAPK8IP2, WBP2NL, ARV1, RPS2, ST6GAL1, APBB2, CAMK1G, LYSET, PHF6, YWHAH, PTPN3, POR, RPA3, SGO2, FGD4, ZNF552, ACOX2, SPECC1, OSBPL11, FKBP5, PHKA2, FJX1, PUSL1, TFDP1, RGS19, NECAB3, USP2, ZNF684, LRFN5, FOXRED2, DR1, SRSF10, MTSS2, HIF1AN, EFHD1, PRR7, CDC14B, PTPRO, NFYC, SEMA4C, ALDOA, GET4, ZNF529, TFPI, TMEM250, BANF1, PEX26, F12, CLPP, PGM2, OSBPL1A, SPINDOC, CCNF, GTF2F1, NIPSNAP3B, NCDN, PRUNE2, SELENOW, TNFRSF14, SLITRK3, TARS2, SLC38A6, ADAM10, PAQR6, AUP1, ZNF524, HEATR6, NR4A3, IL18BP, KLHDC8A, ANAPC10, ABCG1, RAPH1, BMP3, FBN1, HNMT, GNG5, PRMT9, FBXO22, DHRSX, NSF, DCAF5, PMS1, POLD2, ACACB, TAX1BP3, RGS20, NRXN3, MTMR1, TRIM52, DDB2, OPRK1, COL4A2, SNCB, LRP10, TMEM74B, SGCB, SON, VWDE, SSU72, MUL1, ZNF777, PPM1M, CYGB, PEF1, ZNF676, WDR90, BACE2, LARP1, CERS2, HMG20B, ATP9A, NUP62, SLITRK1, UBE2S, SST, NKAP, NDRG1, AKR1C3, SLC44A2, RANGAP1, ZNF536, B3GNT5, ARHGEF26, SH3BP5L, CDK16, ZNF746, GPAT3, ESS2, GSTM1, SCD5, ADAMTSL2, TSPAN17, SLIT3, ZBTB16, FSTL3, CHRNB2, CLK1, MAF1, RUNDC1, ITGA10, RASGRF2, OTUB2, LIFR, CAPRIN1, MCM5, DHRS4L2, TNIP1, GATAD2A, WFDC1, MGST2, CENATAC, YOD1, POLR2E, ZNF277, KBTBD3, SMAP2, MAN2B2, TMEM230, FNDC3B, SYPL1, SNRNP70, UBE2O, UBE2I, HINFP, KATNBL1, VSTM2B, VPS51, CNIH3, RIC8A, IL33, MRPL36, NPEPL1, MAEA, ZNF652, KDELR3, VAMP2, RASL10A, C4orf36, GTF3A, ATP23, NRBP1, GAREM2, UBE2J2, UBL3, CEMIP2, UBL5, PDCD6IP, ZNF23, SMNDC1, MGRN1, RIN1, IRAK3, FBXO46, KRT222, CEBPD, SIN3A, NDUFAF7, MROH7, TMEM45A, ITPK1, ASTN1, ZNF445, NUDT19, PER3, MAPRE3, SPPL2A, TRMT1, LGI3, FAR1, TCEA2, TYMP, FBXO30, PCDHB2, MTHFD1L, MYO5C, PTPRT, ELP5, SHISA4, KIFC2, ARHGAP11A, SLC26A11, SVBP, SEMA6D, MRPL14, RPL31, ZNF512B, QTRT1, MICAL3, HNRNPA2B1, TKT, ZNFX1, PEX5L, ACTB, TMEM268, TMEM198, GNAL, IRAK1, PRSS3, NUP42, SRRM4, COPS4, GORASP1, ANKRD36B, SHTN1, HTR3B, BACE1, KIAA0513, PREX1, SURF4, TLE3, PTPRN, ZDHHC1, SEMA6A, LBH, IL17RC, RHBDL1, ENPEP, ODAD3, SLC35F6, ARPC1A, ATP10A, CTSK, IFFO2, NIPAL3, FRAT1, C1GALT1, NHLH2, RPP25, LYVE1, GINM1, DOCK4, PLEKHM2, LIMS2, CDC42EP2, FRMD4A, PLIN2, PLXDC2, MAPK11, ABCC9, TNS1, HILPDA, EGR3, HIGD1B, SH3PXD2A, GPC4, ZBTB44, TTLL12, PHKG2, SYNGR3, THOC5, GOLGA3, NDUFB8, BMAL1, KDSR, MED29, SFXN3, THOC6, BAG2, ARHGAP5, LUM, AARS1, C19orf47, SRC, PECR, SLC12A4, THEM6, ADPRHL1, MAOB, FAM219B, PRXL2B, CACNA1F, OGA, KCTD8, GNG3, LIMK2, PRKCQ, LIPE, WNT5A, ITFG2, DENND6A, ANKRD35, TRPS1, NDUFA3, TCIRG1, MMP14, GABBR2, OAF, MICU3, INSIG2, RAD51D, GCK, UPF1, PKD2L1, RNF145, GADD45G, BSPRY, FADS3, ACVR1B, TMEM164, TINAGL1, HNRNPUL1, ZBTB6, STOML1, SAMD4A, SSBP3, PAQR9, TNFRSF11A, LRTOMT, SND1, VAV2, VWA1, TFEB, MASP2, P2RX6, RPP21, SH3RF2, CARNMT1, TMEM132A, KIF1C, CDK5, TMEM132E, PSMC5, ITPRID2, FTL, PSRC1, ACVR2B, IFT25, RDH12, SCN8A, TRIM26, ELK3, IL6ST, SMIM18, VPS25, UNC13A, TSPAN9, HYPK, DNAAF2, TMEM259, YIF1A, MAGEH1, AHCY, PUS1, SMOX, CAMSAP1, WBP11, INTS11, ACIN1, EMILIN3, SPECC1L, TXNRD2, H4C11, PGM5, HECTD2, VWC2L, IFITM1, TNPO1, TACC2, PTH1R, VIP, ARHGAP1, AMOT, UBE2D4, CACNA1I, PPP1R16A, EDC4, BCL2L13, SDHAF4, STX1A, MANF, WASL, SDF4, TMEM209, PRR3, TCF3, BCL7B, SGMS1, LDLRAD4, LDB1, CHAC1, TSTD1, PSMD11, USP13, SPG21, FAM13A, EBLN2, SEC14L1, CBFB, LATS2, ACSL5, GADD45B, MFSD11, SLC66A2, GRPEL2, CFL1, TRIM11, COMMD4, ZFP90, TEF, AFF2, KIF13A, EVC, SH2B1, ZNF500, TTYH2, KIFC3, MAPKAPK2, ACOT11, AJAP1, ARMC5, CDK19, SGSM3, SLC46A1, ARAF, DPYSL2, MTMR2, MCRS1, B3GNT9, SPTLC3, SETD7, FOXJ2, IFNGR2, TOP1, PIP5K1A, CPLANE2, SEC61B, STX16, ZFP37, FRMD6, OTOGL, QTRT2, FAM90A1, KCNF1, GPR37L1, IL17RA, KNOP1, UBXN11, ABCA9, LAMB3, CRIP2, BAIAP3, ATP11B, INPP5A, ELL2, ABHD17C, ZNF582, SLC18A2, VPS37A, ZNF540, PRKAR1B, ADIPOR1, PRDX4, ALOX5, FGR, PDZD7, GALT, CPLX1, PLPBP, RCCD1, SLC26A2, ATPSCKMT, AGFG2, ADAT2, TJP1, FBXO40, MIGA2, CTNNAL1, MED30, DUSP2, MTA3, NPAS1, KDM2B, CALR, SEC61G, SOX10, CREB5, ZNF696, ZBTB21, TUT1, LTBR, SLC35F2, ZNF597, UGGT2, SPCS2, KCNS2, PSD4, BRSK2, MAGED1, SGCE, FAM91A1, ECE1, MUC20, RBM4B, ZBTB48, ABTB2, INSR, COLGALT2, NSDHL, PTPRK, TMEM33, TLE5, CMTM5, H6PD, KLHL35, UBAP1, NEU4, MRPL23, KCTD3, PLEKHF1, TRIM54, L3MBTL2, SLC30A7, RPUSD3, MEGF6, REEP2, ARHGEF6, HS6ST3, H1-10, TPGS2, VAMP1, ZBTB4, ARRDC4, CHSY1, MAP3K3, CDK5R1, SLC25A5, DGAT2, ARG2, MZF1, COL12A1, STXBP3, AIFM2, DHX58, STK38L, CTBP1, SOWAHB, BBC3, LAMB2, MAP4K2, JARID2, NRBF2, ATF1, IL4R, AGT, KLHL9, MTMR11, UNC93B1, LIMS1, SLC17A7, ZC3H12C, JRK, LPAR6, RBM10, SLCO4C1, COMMD6, NSG1, BAG6, SPRED1, SLA, CLK4, SLC23A2, TIGD4, ME1, PTPRE, IMPG1, ZNF518A, PPP1R12C, PGGHG, SKIL, PAQR7, SIRT2, MRPL41, AIRIM, CLSPN, TANGO2, RHOBTB2, SLC25A16, PTRH2, INTS2, PRKG1, YPEL3, PRRC1, SCN4B, MAN2A2, HPS1, WDR83OS, SFRP1, DCAF10, DVL2, EFCAB14, FBF1, EHD4, CSNK2B, MMP24, SYNE3, URB1, TECPR1, SCPEP1, FOXO3, RAB11FIP5, RASGRP2, GK5, CCT3, CNTN2, RPS6KA4, SEC61A1, NGEF, HDHD3, ATXN7, H1-1, ATL3, ECHDC2, MRPL44, SELENOI, CRY1, RPS15A, ANGPTL2, TRMT13, PPIP5K1, ASB13, MYLK, H2BC13, ATRN, CLMN, BHLHE41, HAS1, MICALL2, LRRC23, NEBL, USF2, RILP, PAX6, CSMD2, LIMCH1, TAX1BP1, DUS3L, ZFAND2A, SHFL, PRKCSH, VKORC1, PROX1, MBNL1, TGFB2, CTIF, LRRN3, ZBTB33, ELAC2, NLN, ZNF410, FGF17, ZNF844, COX7A1, SUPT6H, ZDHHC23, ITGAV, FKTN, PXN, FKBP11, CYP4X1, SF3B3, ATP5MC2, CDIP1, SYT5, SUN2, SLC2A1, THSD4, IFT57, R3HDM4, VSTM2L, ATP13A4, CACYBP, CMKLR1, IQGAP2, RPL22L1, PRMT7, CDC42EP1, GRHL1, MPP1, MED10, C1S, IMP4, DHX37, TUBB3, ELFN2, PMPCA, SH3GLB1, ZNF770, PDK2, MIDEAS, ELAPOR1, ABHD14A, NUPR1, EVA1C, POLR3G, PIP4P1, ERP29, SHMT1, PDGFRB, ZBTB25, AMIGO1, TMEM86A, GLB1L2, KCTD1, XRCC3, CST3, NDUFB9, GPHN, UQCC5, MTTP, CKB, USP20, SORD, KCNA5, WDR81, SLC2A4RG, SVOP, LRRC4B, CBX4, GPX7, RPL34, ABCA10, SGK1, CUBN, AGO1, FBXL19, PPP1R37, DNAJB12, CNTNAP2, CYTH2, DPH1, PPAN, CLK3, TESK1, DDR1, MEIS1, SNX21, CBX6, TBKBP1, BRD2, RXRA, ATP6V0D1, MTSS1, NUDT16, CEP57L1, SLC6A17, NUDT22, RORB, PABPC1, MVP, MRPL33, PLD6, GPR107, LMBR1L, LDLRAP1, PLCXD2, CILK1, PABIR3, EXTL3, POLR1H, ATOX1, CHPF, NTSR2, DPP6, SNAPC2, HYOU1, FERMT2, SLC25A44, PER2, NMT1, ASPNAT, DPF1, EIF4G1, STXBP6, CIART, P2RY13, ARL8A, DDX3X, TBL1XR1, HCCS, PLCH1, FDXR, HTR5A, IL10RB, PCDHB7, GSK3A, SMARCA4, MPPED2, ZNF124, EFHD2, RIMKLA, PRR18, TMEM97, LRRC4C, PISD, TRO, DGCR2, RNF31, TIGD5, C11orf68, RAB30, RAB40C, WDR25, CDH20, TSHZ3, RTTN, RARS1, H2AX, DHX16, FAS, SLC41A3, DCUN1D4, XRCC1, DCAF15, STAT5A, C1QL1, ZNF32, SP4, FANCE, SLC24A1, KIF3C, CCDC28B, BRF2, SLC15A4, CDCA5, SMYD2, XYLT2, GABRD, KIAA2013, HAPLN2, GATAD2B, DNAJC28, IGLON5, TCF20, ZBTB43, CNN3, FILIP1, FBXL8, NFIX, DALRD3, BCAT2, RNF144A, SIAH3, KCNN1, RELL2, EXTL2, EMID1, ZNF543, KCNJ4, RTL1, RIF1, AARS2, RAB33B, SHD, ANP32E, GXYLT1, PCDHA11, SNX15, SLC13A5, ZNHIT2, CALCOCO2, CACNG8, AP2S1, PTBP3, CECR2, KCNIP3, TTC5, OVGP1, ATP8A2, SPSB1, CENPI, PAK2, LSM1, SNRNP200, ABCB6, ZNF282, LRRC34, ZNF300, SMAD3, TNNI3K, SHB, IFT122, PHOSPHO2, PLCE1, TAC3, ATG4B, CAMK2G, ANKRA2, HSF4, ATXN1, CD109, FNTA, TUBA4A, CCNL2, LPIN3, TSC22D1, GLIPR1L2, BRAT1, ABCA3, RPS26, SPTAN1, TAGLN2, GNG12, CAVIN3, B4GALT1, KIF19, MIDN, MYRF, FAM161B, AKAP1, IP6K1, CTDP1, COL20A1, MAGOH, RBM43, NPNT, IRAG1, PNKP, DDX28, RIMOC1, ARHGEF10L, TNRC6A, SGSH, CRYAB, VASP, TMEM123, PNMA8B, GID4, DMAC2, UBE2L6, ANKS6, CRTC1, UTP14A, SMDT1, COL15A1, ID1, TOM1, TRIM7, KIF26A, EFNB3, NFE2L3, BAP1, FBXL15, MAP2K7, TMEM106B, HNRNPH3, HDGF, MRPL34, PPP2R5B, ZNF526, FAM124A, USP51, TBC1D24, SLC16A2, GBGT1, DUSP26, STARD9, CLIP2, DUSP6, APC2, RMC1, DBP, IFITM10, H2BC12, ZFAND2B, QPRT, ZNF681, DGCR8, SCAMP5, TRIM28, ATG16L1, NCAPH2, HIPK4, GPN2, SIGMAR1, CREM, AMER1, MATCAP2, TAF1A, SPTLC2, RHOB, NTN4, NNMT, HECW2, HACD1, ST3GAL4, C8orf48, RAB13, PACRGL, RPS3A, COPG1, SLC38A5, FAM219A, FGD1, EI24, GAREM1, VIPAS39, COMT, ZNF213, BEST1, FZD5, CBX8, PALM2AKAP2, MFN2, ATP6AP1, TREX1, COG3, UBN1, TMEM54, NUAK1, COL1A2, SLC6A8, CDS2, C8orf34, SPACA9, KIAA1328, SNAP23, HRH3, SHOC2, STK35, PPP1R3F, MRPL18, TARBP2, PHF19, GPR143, ITM2B, CLOCK, DHRS12, HAUS3, NAGK, ENAH, ZDHHC22, B3GAT3, PLAAT5, LYPLA1, SV2A, GPR161, IGFBP4, F8, LRP3, UBR5, RTN4IP1, PHF21B, EIF2AK2, MAP1LC3A, TUBA8, GPR12, AQP4, ZNF677, POLI, EARS2, DPYSL3, B4GALNT1, SOX6, KIAA0319L, SOWAHC, RGS11, LY6E, ENTREP1, TARDBP, MUS81, CCDC137, OTULINL, DISP3, ZBTB22, DCAF4, ZNF319, PPP1R15A, FOLH1, ABHD2, PDP2, PYGM, POLR2A, METAP1D, KIF1B, CD22, DIP2C, NEUROD1, BHLHE40, CCKBR, NSUN4, ZFYVE16, PPP1R9B, HERC2, KANSL3, WFS1, ILRUN, RSPO2, MCAT, RNF220, KIF1A, MTG1, MAL, PPP2R2A, PCK2, GNAI2, TNK2, IFT43, ZNF432, TBC1D20, CAPZB, PLPP4, PTPN21, NOC4L, DUSP23, NOP53, NT5DC3, MMD2, RBM45, GSTZ1, SPTBN1, RBMS1, PCGF3, SNRPG, TMBIM1, ORC3, PHLDB2, COX5B, POLD4, SYNJ2, SIRT7, SLC35D4, SDF2, AKIRIN2, MPST, TMEM101, B4GALNT4, CAMK2A, IGF2R, TMEM186, MEF2D, LDB3, CLSTN3, ZNF317, SYN3, GDAP1L1, DXO, BCAS3, GPR160, SANBR, MLST8, PHLDA1, LNX2, CASP9, QKI, CEP95, NR1D2, SLC27A3, SESN3, ENDOU, RAB40B, CD99L2, ZFYVE27, EGLN2, PLAAT3, NEUROD6, TTPAL, APEX1, PMP2, PDE1B, USP11, TNNT2, PCYOX1, CCDC117, TSEN34, NFE2L1, DYNLT5, AP5Z1, ERBB2, CHST1, PFKP, SAFB, CDK4, RETREG2, NIPSNAP3A, EMX1, AP4M1, SPOCK2, UNC5D, RBM20, CHST9, KMT5C, ENTR1, SYNM, PLEKHH1, IDI1, ATOH8, SMARCE1, PDPR, MEGF8, FOSL2, ZNF324, MITD1, QSOX2, ERF, EMCN, FBXO32, RBM25, ANKRD13D, NISCH, TRAPPC14, MYSM1, TENT4A, SESTD1, SH3BP4, SEC24A, LONP1, STARD8, PHLDB1, SIDT2, FANCL, GPX4, PIGM, RAB3IP, RHBDL3, PIM1, L3HYPDH, GSTO1, TOLLIP, NAB2, SALL1, MAP6D1, ARHGEF9, SDHAF2, ASCC2, PAK6, HVCN1, WNT3, CLSTN2, FRMPD4, IFITM3, RPS12, TWSG1, ARRB1, GPSM1, TMEM108, CCDC167, FGF2, NHERF2, COTL1, ZBTB47, SLC25A26, NSD2, SMOC1, KRCC1, AK4, MAP7, CCDC144A, AIDA, VPS13D, U2AF1L4, ARHGEF11, ABCC12, FBXO44, VRK3, PIM2, SPON2, GFER, SYNPR, LRRN2, SEMA3A, TAF8, GOLGA2, FSIP1, TBC1D2, YDJC, SEL1L3, ILF3, PDLIM4, PRADC1, GSE1, DIRAS2, GPR85, KDM2A, RASA3, SUV39H1, VPS53, CNDP2, SPOPL, FNIP1, CRISPLD2, PTPN5, ACD, KLF15, VARS2, ATXN1L, ARK2N, LAMP1, RECQL4, INAFM2, CADM3, ZSWIM8, RGS6, RTF1, FLNC, FPR1, TRIM9, PDK4, PLPP1, MTHFS, YLPM1, KLHL17, MRPL32, LRRC41, RHOC, POP5, BCAM, CD46, LIX1, ATP10B, LMBRD1, PANK4, RSRP1, MARCKSL1, SNRNP27, TPST2, RARB, CD55, RHCG, PPIC, YIPF5, TCIM, NUDT15, RGS2, CIAO3, ARK2C, FAM241A, NIN, EIF2B2, VPS52, MIF4GD, ITPKB, RASEF, RPN2, HSD11B1, CHID1, COL5A2, EEF1E1, BLOC1S3, RBAK, OTUD3, TP53INP1, LCNL1, NFKBIA, SETD1B, DPM2, C1orf198, SFXN4, OSBPL3, CARNS1, LANCL1, ADCYAP1R1, ITGB4, CABLES1, ISYNA1, HEXA, LGI4, MTFR1, MT1E, DNAJC5, LRIG2, SECISBP2L, MCRIP2, KLHL21, LEMD2, TBC1D15, ANXA11, THBS4, DNPEP, PNKD, NQO2, TFAP4, ACSS1, PRKN, RIOK3, USP35, ANGPTL1, ZNF665, NUP85, SCARA3, VEGFA, FAM110B, TMCO6, MYO18A, RHOG, SLC29A4, ANKRD37, SIK3, MLX, ZNF629, PLA2G7, UGP2, FGL2, PLEKHA6, ETFA, TMEM115, PLGRKT, EML1, PRKD3, SKAP2, LIPT1, TAF1B, RPA1, TRIM13, PHB1, SLC37A4, MCM6, KDELR2, SCAF1, GNAQ, DCTN4, SMG6, NDOR1, ZNF641, SLC2A11, METTL8, MOB2, ABLIM2, SFT2D1, EML3, RAP1A, ACBD4, TNR, GTF2H2C, SLC35F1, TMEM231, NFATC4, KCNJ12, MED22, NPL, LAMTOR2, MED11, NOS1AP, TANK, SLC18B1, ADCY1, SRP14, CHST15, ZFP14, HS3ST5, PTPRU, NELL2, AXIN1, ELAPOR2, RBM42, ATAD3A, EEPD1, MYT1, KCNQ3, NPRL2, MICALL1, RPSA, GDI1, IGSF21, VLDLR, MSN, STRN, UBE2E3, LFNG, DDI2, PHYHIPL, RMND5B, IGBP1, HHAT, OPHN1, EFNA3, TIPE1, NGB, GFRA2, COX16, DOLK, ZNF485, C9orf85, HRH1, ITIH2, RNF217, SLC38A10, UBQLN4, NSMCE1, KCNJ11, PATZ1, INPP5B, LYPD1, P4HTM, DNAJB2, PHF2, ZNF446, OPRL1, TMEM266, RAB11FIP4, TNRC6C, SIGIRR, MOB1B, CYCS, UCHL1, VMAC, TGM2, HINT2, DUS1L, ZNF662, NPLOC4, JUP, BCL2L11, IMPA2, DNMT3A, PTPRG, TVP23C, UCK1, FAM107B, PNPO, SPOCK1, PLEKHA3, PLIN3, DUSP4, SLC22A3, PHYHIP, ITSN1, VAT1L, SIRT6, PHC2, GPRC5B, MAZ, MSRA, BIN1, XKR9, PTGFR, METTL23, BRD3OS, MKS1, SLCO3A1, ADAMTS17, ABCG2, MRPL38, PUM1, SLBP, ZNF215, LRRC45, ZDHHC9, DDAH1, FAM222A, FLCN, MIEF2, ATOSA, ME3, CA5B

Column: pbio.3001688.s016.xlsx-12_and_24_h_RCs-mNP
Genes (1602): C15orf40, SPAG16, P2RY1, RMC1, DNAJC5, COL15A1, NRF1, DCTD, UBE2D4, YWHAG, CCDC127, SIMC1, ARPC3, CNBP, NIF3L1, B3GAT3, ANXA3, PLEKHA2, NEMF, MRPS10, LZTR1, SERGEF, SLC35E2B, SETD3, EPB41L3, SPARC, VARS2, FAM241A, OSBPL1A, ZNHIT1, ERGIC3, GRK6, NOP14, MAG, CPSF3, FAM161B, TMEM35A, ADRA1A, NELL2, CHMP7, ANKRD40, MALSU1, SENP3, MRPL41, PHPT1, GPN3, PPP1R1B, FHL1, ZNF768, NSMCE1, SLC6A6, SCN2B, CWC27, ZC3H15, GID8, SNPH, KCNJ12, VAMP2, SYNPR, RPS26, STK3, PIP5K1A, TNFAIP1, UBXN11, FBXW4, PRPH2, SLC16A1, DRG1, TMEM200C, SAMD1, PRSS3, SALL3, LYVE1, DOHH, COCH, RFC5, TSPYL2, CDKN3, MAEL, TLCD3A, PHF13, MCHR2, RASGEF1B, AP2M1, CETN2, PIP4K2A, NSMCE4A, BIRC3, SDC2, CCDC28A, NAT10, CBR3, PHF23, PIP4K2C, SLC30A6, PLEKHJ1, CYB561, LRRC3B, FBXL19, ACKR3, BSPRY, CGREF1, SV2B, RARS2, SH3GL2, HACD2, DCAF6, DERA, CTCF, CDR2, RABL2B, LANCL2, NUP54, TUSC2, ZNF233, KCNS2, TARS1, EFHC2, CNIH4, FAM171A2, BOD1, ERF, NFE2L3, PLGRKT, TIAM2, CCT7, TMED10, STN1, TBC1D24, TRIM26, GAB2, CFAP70, ZNF512B, SPSB1, DNAJB11, VPS72, PTGFRN, MCTP2, TPRKB, GSR, C1orf35, YBEY, EXOSC6, PAQR7, BBS12, UBE2S, PEX6, ALAS1, BTAF1, CHST10, RILP, MRPL11, STPG1, DAZAP1, ZNF844, ITFG2, DNAJC12, DNAJC7, TMEM230, GAS7, VPS16, REEP3, DEXI, UMAD1, RMND1, GTF2B, CDH22, FRS2, PMPCB, GOLGA7B, PSMD8, IRF2BP1, SGMS1, CACYBP, FHOD1, LGI1, ERGIC2, SNRNP27, UBE2L6, B3GNT4, CCDC167, MOSPD2, NOS1AP, TTC32, KLC1, FOXO4, ST6GAL2, SLC35F1, STK32C, HSPBAP1, ACER3, GLT8D1, VSTM2B, IFNGR2, SLC9A4, RAB39A, DDX59, PDIA3, ZNF583, PER2, SLC2A11, MYBBP1A, DHX9, A2M, SPOP, GOLGA5, PIH1D1, ACTL6B, MTIF2, PRKCQ, PNRC2, EPHX4, C19orf53, CENPV, MRPL2, RBBP7, DNAJB1, ZNF724, ZNF579, TM2D2, TOMM40L, SAP30BP, MPHOSPH10, SHROOM3, BAG2, GUK1, SETD6, HEATR5A, TCTN2, TCERG1L, USPL1, NMT2, FADS6, TSC22D3, MME, NFATC2, FBXW11, ZNF277, HNRNPH3, UFD1, DECR1, PTGR1, RTF1, KIF7, DPF1, RIMS4, ZC3H7B, POLR2I, AIFM1, HAX1, MCPH1, EI24, SRSF4, IP6K2, KNOP1, HABP4, EBP, RABL6, FOXK2, NSF, ADGRG6, PDE6D, NGRN, FYRD1, SGF29, CEP95, ZBTB35, OPN3, POLR2A, MAGED2, PWP1, TJP2, TSR3, ZNF570, AP3D1, HES4, RNF187, MCM3, EIPR1, PARD6A, WDR83OS, POLR1C, RIC8A, YARS2, SNRPC, FCHSD1, IMP4, GAP43, ANKRD37, COLGALT1, CLP1, GNB4, AMPD2, FAR2, FANCE, GALK1, FKBP14, MIMS2, YJEFN3, ITGAV, KATNAL2, PTPA, RPS11, CDKL3, STX8, RPP21, ITIH2, MFAP1, TMEM38B, NOSTRIN, CCT2, INTU, KYAT1, POP7, ITSN1, ARFIP2, ZBTB14, TSLIG3C, GTF2A2, CDH12, EZH1, ZNF536, RNF41, SMARCA2, VPS25, SNX21, WAC, PHF21B, NET1, CMSS1, CIAO2A, PEMT, SSR2, TNPO2, FASTKD1, SRA1, ELAC1, TRIM58, RSRC1, CCT3, WTAP, ADAM9, C8orf82, POGK, POLR2J, NYAP1, STK33, MC4R, SBDS, ATP5PF, UBE2E1, CDC37, RIMS3, PRPF4, LYPLAL1, SRRD, SPIRE1, HSF2, ALDH2, OSCP1, CASQ1, TLE3, RNGTT, PCCA, MED31, FRMD3, KARS1, MRPL39, TRMO, PVR, NINL, CCDC59, NT5DC3, FGGY, RAB11FIP5, DUSP28, MTMR7, SOS2, TBC1D31, FBXO5, GPX7, COQ9, P4HA2, JAKMIP2, FAM53B, ZNF525, AAGAB, MKRN2, EXOSC7, CPM, EMC3, SHMT2, RSU1, CAB39L, ABCA10, GFOD2, SSNA1, TALDO1, PES1, UBAP1, RNF8, ANKRD9, APBA2, PSMD6, IRF3, PGAM5, MRPL37, TOPBP1, ZNF416, TMEM132A, TUFT1, LONP1, MTBP, ATP5PO, SHLD1, DNAJC11, WIPF1, PHKG2, MRPS15, MZT1, DENND10, PSME1, METTL9, PPP1R15A, CENPE, PRDX5, LAPTM4B, NPAS1, INAFM2, TENT4A, OVGP1, RNF25, NFKBIA, CFAP68, MPP1, RNF167, ATRAID, ARMCX6, RIN1, UBE2V1, SMYD2, CRELD2, UBR7, MRPL57, CCDC148, ZNF689, NDUFB10, RFPL2, HCN1, TMEM205, FDPS, PATJ, LRRC47, AQP1, C2CD2, PRMT6, YDJC, ICMT, TRIM37, RCE1, ATG101, ADSL, FIS1, ZMYND19, BCAR3, IFITM10, MAP2K2, RETREG3, MRM2, INPP5A, SLC8A2, GADD45GIP1, FAM13B, KRABD1, RPL5, DYNC1I1, ARHGDIG, AK5, NTMT1, AHCY, SPINDOC, MICU1, RHEB, HEG1, GTF2H1, SHISA4, CALCRL, MCRIP1, SMYD5, P2RX6, RAD51C, SURF6, RPS27L, RPS4X, ANP32A, POLR2C, BASP1, ABHD14A, DHX58, TCF25, H1-1, BBOF1, PIGZ, KLHL21, ZKSCAN5, HACD3, MAP2K4, EEF1B2, MACO1, ENDOG, ELP3, ANKLE2, EIF3I, ANAPC15, ABHD6, CDKL4, BABAM1, TIGD3, GPX4, PCDH20, ZCCHC10, MRPS14, SFRP1, EIF3M, DIPK2A, TMEM204, TIGAR, COPS7A, ANKRD11, SART3, ZNF524, PPA1, PPIL3, RUVBL1, AAAS, ASB13, SEC13, GDF11, PEA15, PXMP2, ZNF829, TRIM7, SPARCL1, PRXL2C, NUDT4, TINF2, RCCD1, BCL11B, IK, APP, TCP1, FDX2, RNF181, MYL12B, PRKRA, STOX1, TCTN3, PNPLA4, DHX16, INPP1, NTAQ1, SPTLC3, DMTF1, TRAPPC2, LRGUK, NOL7, CUBN, CD93, MAX, MGLL, POP5, CAMK2B, KANSL2, CEBPG, DNAAF9, NTRK2, BTBD10, COG6, SEZ6, ZNF263, H4C16, CSNK1A1, ARID3B, ZNF174, TMEM50B, MCM2, DDX10, ANAPC13, PYGO2, ZCCHC7, MRPS35, SRP14, SORBS3, TIPIN, DNAJC8, SENP6, ARAF, COL1A2, CINP, TIPRL, UBE2I, YJU2, TECR, MEPCE, ATE1, PIK3CD, DMWD, SLC35E4, PPIE, ZFYVE27, SHFL, ANKMY2, CEP70, PGGHG, ZBTB7A, PRXL2B, NR4A3, P2RY12, CREB1, CAMKK1, SPOUT1, MACROD1, PRPF39, GSTP1, TUB, YLPM1, FDFT1, FAM120AOS, ISLR2, ZNF319, GET3, PICK1, GEN1, CCDC90B, NUDT14, ACACB, PIGP, YIPF3, PRSS12, GADD45A, KCNJ11, ELOF1, OBI1, COG8, HSPA8, TMEM121B, UBE2M, TMEM38A, RPL19, GPD1L, RETREG2, TRADD, UBL4A, B3GALT2, BMERB1, TMEM74B, PPM1G, SLC18A2, MCRIP2, TMEM183A, U2AF1L4, PMS2, MIPEP, SIRAL1, UPP1, ZNF746, TASP1, ATG4A, POLDIP2, CNOT10, TMEM141, FRAT2, GTF3C5, SLC2A4RG, FIG4, BCAS4, COX16, HENMT1, SHARPIN, UBQLN1, NELL1, COPS8, TMEM184C, SNN, CFAP20, JOSD1, ZNF180, PRTFDC1, CAP1, FAM149A, EHBP1L1, CFAP57, TCAIM, CAPNS1, ASNSD1, TMEM53, EXOSC2, UBE2J2, TIRAP, COX7A2L, DBF4B, BBC3, VAPA, ATG14, SREK1IP1, CHD1L, GPBP1L1, CDH24, NME9, TGFBR3L, TGFBI, TRIT1, DGKI, MRPL17, ATP5MC2, GRPEL1, EIF2A, DGCR2, EEF2K, WNT7B, GLS2, TIGD6, MRPS7, KIF5B, MAP6D1, MINDY3, CROCC, LGMN, HTRA2, MX1, PRADC1, CERS2, GPRIN1, SNX2, PFDN4, CCDC25, EDEM2, UQCC1, SAMD15, TLK2, SNX6, RITA1, DERL1, JMJD6, COA3, LEPR, BCS1L, CACNB3, CA5B, WNT2B, ZNF610, SNAPIN, YAE1, PPP1R1A, SAMM50, MASTL, PPIH, FBXO17, LRPAP1, MTCH1, OTUD7A, HINT2, PIGL, SAE1, JKAMP, TOPORS, BECN1, PLK3, ALDH1A1, SDCCAG8, FBXO34, SLC4A1AP, BLVRA, TMX2, MPPE1, DFFA, ILF2, PSIP1, KDM5C, SMG6, ZFR, ZFAND2A, ZBTB22, COL27A1, FN1, FLACC1, DNAJC3, LSM2, FBXO40, CMPK2, CCK, IGSF11, RNF144A, GPRASP3, PLEKHB2, GLRA2, RPS8, LYSMD1, AMD1, PTPRQ, SCARA3, MSL3, NOL9, NME2, SNRPD2, UBE2R2, C1orf115, NAB2, TGFBR2, ZNF713, TPM3, NXT1, MELTF, VDAC1, PEX26, LRRC8A, VCF2, MID1IP1, PCDHGB6, AHR, GNAZ, IMP3, MESP1, MRPS24, GTF3C6, AP2S1, MPRIP, UXT, ETS1, RRAGA, C9orf78, CSRNP2, UBB, ATP6V1E2, WDR82, EIF2S2, PPP1R12B, ADRM1, MRNIP, CSRP2, ACSS1, TERF2IP, GALE, GABARAP, NOC2L, STOML2, GIN1, PDIA4, FUNDC2, ATPAF1, FRAT1, SIRT2, NGB, SRF, FSAF1, ZNF880, C1orf216, PTPRR, EIF4A2, MAGEE2, SFMBT1, USP25, ODC1, FAM13A, PPP1R37, EIF3E, DYRK4, CCDC68, RPP25, SUDS3, KAT14, RAN, JDP2, PDCD2L, TANK, SNX33, SERPINF1, CORO1A, ZDHHC4, CDYL, SPTY2D1, ELP5, EIF2S3, IAH1, LNX1, TAGLN3, IDI1, KCNK12, SPRY4, IQCE, ING5, ZNF33A, TPD52L1, LHFPL1, TTLL12, FLCN, STMN2, RSRC2, CZIB, MBLAC1, B4GALT5, QTRT1, LGI4, KIF16B, CD8A, UQCRC2, GRAMD1C, GSTM1, CACFD1, UBA2, ATP9B, SMIM26, FAM89B, ARMCX2, SEC23A, GMEB2, ZNF43, CSNK2B, POLB, OAZ1, GNPAT, ATP2B1, RPUSD4, CRYL1, LRRC43, INAFM1, HEXB, SPRYD3, AP4M1, CBX8, TRA2B, SMPDL3A, SULT4A1, THAP11, WDR48, TEF, NSA2, CUTA, TENT5A, PNO1, PHETA1, CFAP36, DCTN4, BFAR, CCDC137, FLYWCH2, BCAP31, HDGF, CPNE8, SERP1, ARHGEF25, MRPL33, ADAM33, ZNF589, UBE2T, SLC25A13, CCNL2, MSANTD3, MTMR14, NCOA5, KIDINS220, PAXX, CDK5RAP3, LMO3, ANKRD55, LYSMD4, RPUSD3, STK24, RPL17, ZNF783, IGBP1, BCL10, MRS2, DEAF1, G0S2, DUSP4, PRKAG1, DDN, ACO1, NPEPL1, PLAAT1, SPRYD4, GOLPH3, CCDC34, TPM1, EPS8, ZNF862, POLR2K, PPP1R35, PRKCZ, ANKEF1, ZNF440, CYSLTR1, ALG2, LNP1, ASPRV1, RPRML, H4C11, MAP2K1, ARF5, ABITRAM, RAB11FIP1, GATAD2A, FAAP20, CHCHD2, GID4, NELFE, NAXD, ENPP5, SPIN1, SPACA6, GTF2H4, PSMB8, ST13, CPLX2, ENPEP, DLD, UNC119, RTN2, VIPAS39, OLR1, DNASE1, GDF7, RASL11B, FKRP, IFT122, AKT1, TRMT61B, PDZD11, OSBPL2, SOSTDC1, EIF3D, CCNE1, QPCT, NAP1L4, NFS1, SMG8, FKBP9, DDX17, MSH6, PRMT2, NOSIP, ICA1, DUS1L, IFFO1, AIMP2, SUCLG1, SNRNP70, ZDHHC22, VCAM1, ZNF774, RAB2B, ERAP2, TPT1, ECSIT, COA1, MRPL43, BSDC1, DUSP26, UPF1, FAM216A, ABAT, GET1, MRPS31, CDS2, ATP10D, ZNF224, ZNF596, CHCHD6, MIDN, SLC25A11, SLC44A1, EIF5A, STK11, ATP6V1E1, AFG3L2, TMCC1, SPA17, FBXL15, EIF2B1, NUCB2, DGCR8, LSM1, DCTN3, TMOD1, HSPA2, EXOC4, ZNF644, SPTLC1, OMG, PTOV1, NUBPL, TRIR, EGR1, MRPS5, IFTAP, STAU2, PRIMPOL, C4orf46, RTRAF, FABP6, AIP, RPL6, KHK, CCDC184, PPIB, WASHC3, NFKBIL1, XRN2, TRNP1, N4BP3, AKAP7, LRIG2, CLTA, OPTN, ARPC1A, LMNB2, RAB11FIP3, PLPP1, TRABD, NUB1, PTGS2, CRBN, IL18BP, ATP5F1A, RALBP1, USP22, CLIP2, THADA, UBQLN4, DLK2, POFUT1, SUPT4H1, FAM220A, RND1, PINK1, LCMT2, ETV3, MTA2, SPIN4, BAMBI, PGBD5, METTL5, CDH6, MTTP, IFRD2, PELI3, CLTB, ZDHHC15, SLC39A8, ISCU, SEC24C, KMT5C, ANXA5, YKT6, ANKRD54, ABCD2, ELP4, MIIP, PAIP1, REXO4, EMX1, CTNNA2, NUP107, PIR, TPH2, HSPA12B, ZCWPW2, NUDT10, SIRT5, ZNF512, RIMKLA, BRAP, STX18, CMKLR1, GNG5, LGR5, MRPL1, C12orf76, ZHX1, MMRN1, RAB29, AMZ2, TTC9B, AFG2A, POLM, PSD4, PTCHD1, ZNF32, TMEM178A, PCNA, SPECC1L, NOP9, RRP36, FNDC4, DDX23, ZNF436, RNF220, UBA52, EIF3G, WIF1, ORC6, VTI1B, GPATCH3, IDH3A, ENOX1, CD83, CACTIN, BEND6, MTFR1L, ARPC2, TRIM35, PTPRE, FOLR2, LSG1, SLC41A2, COL4A1, HNRNPH2, GTF3A, TMCO1, SH3BP5L, MEGF11, PPP1R3F, KLHL29, PRPF3, ZNF747, RSL1D1, AKTIP, GATC, HIPK4, TAOK3, ISOC1, ACOT9, SLC27A5, HIRA, RAP2B, DIPK1C, ATL1, RNF113A, SPOCK2, AKAP1, BTF3, WDR75, KCMF1, GDE1, PODXL2, SLBP, BMPR1A, ABHD17C, SUV39H1, SIN3A, CYTH2, ZNF692, TAMM41, ALDOC, GLIPR1L2, CELF1, ARL6IP1, RPAP3, IFT22, MAPK3, NUDC, MRPS11, ZNF580, PPID, ZNF669, ZNF266, ARHGAP12, GPN1, EFNB3, HS6ST3, C18orf21, HAUS1, COL3A1, MAP10, TMEM11, CTSO, COMMD6, PPP2R2B, EIF3C, C2CD2L, PGP, TBKBP1, ZZZ3, CENPI, POLR3A, L3HYPDH, CDC5L, SLC1A6, ING4, NANS, F8, MACROH2A1, DHX29, ORC3, METTL26, PSD3, PDE10A, BBS9, MAK16, BEND5, ABCF2, PDCD10, RAB35, KDM3B, NDUFS2, P4HTM, COL4A2, SNRPN, ZNF845, DTD1, PKIB, USP49, PCP4L1, SPTAN1, C1QTNF3, CHMP4A, EIF2B2, GNG10, FH, TMEM232, BAG1, ZBTB24, PCDHGC5, PELO, NCK2, CYGB, SENP8, NPRL2, XRCC4, RALYL, PABPC5, MYO15B, PEX1, RASGEF1A, CREB3, GPR162, WDR47, ARF3, RBX1, DRC9, NONO, REPS1, TMEM237, ASPH, CITED2, LHX6, CRADD, PPP1R9B, PDZRN4, NEURL2, FAM50A, TSPAN31, TNFSF10, MARK3, CCDC177, CTU1, LTV1, CDK5, FAIM, TMED3, RPL37, MACROH2A2, MT2A, APRT, COL6A3, MTERF2, KCTD17, CD58, RPE, RPS19BP1, FLRT3, DCTPP1, PTPN5, HIBADH, CNRIP1, MAF1, SPRY3, ADAMTS4, ATF7, ST3GAL3, CEBPB, DIRAS2, PRDX4, PCDHGB2, ZMYND12, AMACR, MRPL58, ZSWIM4, BAG5, PEX19, PMP22, SRP54, ANKH, ANAPC7, NRBF2, GTF2F1, KLF10, PHB2, FBXL2, RIOX2, MAMDC4, ZNF681, CCR1, MLEC, RNF5, ELMOD1, TSNARE1, MRPL36, GNB1, TXNL4A, C19orf47, OLA1, DNAJB2, PTPRC, USF2, TREX1, FEZ1, PSME3IP1, CIAPIN1, SLC52A2, GFUS, RPS27A, TNRC6C, DDOST, KIAA1191, LBHD1, PPP1R16B, SMIM5, LYRM4, CFDP1, PRMT7, EFL1, FIZ1, KCNH1, POLR2H, TXLNA, DAD1, POLD2, SPMIP6, TFIP11, RFC1, NPY5R, HSPA9, DESI1, KIAA0319, ZNF134, PGK1, NIFK, BARD1, SMC4, REXO2, ZNF33B, SLC11A2, LCP2, CHLSN, CCDC15, PRICKLE4, GALT, LACTB2, PAQR4, FAM184A, CAMK1, PSMB4, C18orf54, CIT, LYRM2, SMIM20, NOP2, RIOK1, CDH2, ABCB6, CC2D2A, IMPDH2, SF3A3, THUMPD3, DPP6, DRAM1, MAP3K10, ARL2, DONSON, TMEM231, CTNNAL1, PIBF1, MPG, MED8, PIGC, KAT6B, MAPK4, ANXA11, OMD, IFT70A, STBD1, FSD2, DPYS, FUNDC1, ANKRD39, SNX3, ADD3, MRPS33, ARL2BP, EIF3K, CTSF, DUSP2, MPV17L2, SEPHS1, PTDSS1, UTP6, CCDC112, ZFAND6, RNF185, NEDD9, SLITRK2, PHB1, FAM219A, TRMT1, FXR2, SDHB, NOM1, RND2, EML3, FARSA, YEATS4, FILIP1L, CDK9, TTC1, CREB3L2, ACAT1, PATZ1, ZNF576, EDEM1, FAM219B, ZNF253, TCFL5, PCDHGB1, GPRIN2, LIPT1, INPP5E, LSM3, OLFM1, LRRN3, SNRPG, EIF4E2, GALNT1, NMRAL1, MMADHC, SERP2, PABIR3, LEMD2, TSG101, DGUOK, TMEM62, DDR1, DTX3, CLPTM1L, SNX5, ZNHIT2, SOX12, DPP7, DRC1, XRCC6, CCDC136, PA2G4, SSRP1, ZNF74, SDHAF1, COX19, MTIF3, TUBA8, WRNIP1, NAF1, MRPS18B, HS6ST1, STUB1, IRAG2, ELOB, FAM229B, PIAS4, IFFO2, DUSP11, FAM20B, DENND4C, NECAP1, ATP5MJ, FAU, ZNF215, ZNF627, FRG1, RPS6KC1, SBNO2, TBK1, PHF19, AKIRIN1, PITHD1, DENND3, PPA2, CHRNA7, UBL7, TRIM68, ACADVL, ARL14EP, CHMP3
